Paper: PMC7267775
Gene lists read by software from the paper's tables and supplementary files (Rummagene). Names were converted to human gene symbols, whatever the organism studied; row order is not kept.

Column: mmc2.xlsx-ST1-Unnamed_9
Caption: Methods; Figures 1 and S1. To test for different genetic effects, we performed single-variant (**Table S1**)  Table S1. Results from the Single-Variant, Stage 1 Analysis, with p < 10−4 and MAFcases > MAFcontrols, Related to STAR Methods
Genes (42): MUSK CNOT1 CCDC146 NOC3L CLIP1 BLTP1 MACF1 LRRC43 EXOC3 POTEF CDCA7 GOLGA8M ZBTB11 WWOX NSUN4 SLC9B2 DDX42 SMURF1 PRPH HCN2 CTNNA2 VEZF1 DIABLO OR6A2 MAN2A1 MAS1 PLEC ADCY3 MDN1 PRB3 PPFIBP2 USP50 ZNF189 UGDH CENPO SCFD1 LAIR2 FEZF1 LILRA2 VPS33A DNM1 VPS13C

Column: mmc2.xlsx-ST1-Unnamed_11
Genes (43): GOLGA8M ZBTB11 VPS33A WWOX PLEC PKD1L3 CDCA7 PRB3 USP50 CCDC146 MAS1 MACF1 LILRA2 CENPO POTEF DDX42 ADCY3 MAN2A1 DIABLO CLIP1 OR6A2 NOC3L UGDH PRPH CTNNA2 CNOT1 LAIR2 NSUN4 HCN2 SCFD1 SMURF1 BLTP1 VEZF1 LRRC43 ZNF189 MUSK MDN1 FEZF1 PPFIBP2 EXOC3 DNM1 SLC9B2 VPS13C

Column: mmc6.xlsx-ST8C-ST8C_Related_to_Figure_4_-_Genes_included_in_DDG2P_gene-set
Caption: 2 combined results did not yield additional significant association results (Tables 2, S5, and **S6**)  Table S8. Genes Included in the Different Gene Sets, Related to Figure 4A. Genes previously shown to harbor mutations leading to monogenic obesity and syndromic obesity. Genes included in obesity and syndromic obesity gene sets are identified in the column “obesity” and those included in the gene set removing LEP and MC4R are also marked; B. Summary of gene sets used in analyses; C. Genes included in DDG2P gene set; D. Genes included in the constrained pLI>0.9 gene set; E. Genes included in the GWAS gene set and GWAS constrained (pLI>0.9) gene set
Genes (351): COX7B MNX1 RNF135 CRYBA1 PDCD10 SALL4 THRA KAT6A SLC1A2 PRKD1 YAP1 OTX2 PITX2 TUBB ZBTB18 KRT74 ATP1A3 TGFBR2 SMARCE1 DCX KIT NRXN1 TBX5 SOX9 SOX11 ELN CHD7 SPRED1 HNF4A NF1 NFIX IRF6 PUF60 SHOX DLL4 CDK13 TEK AUTS2 WNT5A CCNQ HNRNPH2 SOX10 PTPN11 SALL1 LDB3 GRIN2B RAD21 BCOR NRXN2 MECP2 PRRT2 SYNGAP1 GJB3 TGFB3 FOXC2 CASK TRIP12 TCF20 SLC4A1 EDNRB STX1B SF3B4 GLI3 SHROOM3 TUBA1A ASXL2 FOXL2 KIF5C SCN2A POGZ FLT4 RAD51 PTCH1 DDX3X SHANK2 GRIN2A IGF1R MSX2 TBL1XR1 IFIH1 ALG13 ANKRD11 DYRK1A TWIST1 NR5A1 KBTBD13 SPTLC2 CD96 ACTA2 ZC4H2 COL6A1 CDON KMT2B GATA2 MED13L ALX4 CTNND1 PITX1 TCF4 CREBBP SIX5 FOXF1 KANSL1 TRPV3 TBR1 PDHA1 RPS19 SIX3 MYH9 KAT6B DSTYK HDAC4 EHMT1 GABRG2 TSC1 KCNJ6 GLMN ARID1B GATAD2B TUBB2A MSL3 PAX9 HNRNPU SMARCA4 NOG CHAMP1 FBN1 KDM5B NODAL KMT5B PORCN QRICH1 SCN1A NEXMIF EZH2 NKX2-5 H1-4 CCDC78 PAX2 HCCS EBP BRPF1 CHD4 SMAD4 SIN3A MAP3K1 HESX1 GATA4 MAP3K7 GABRA1 RUNX2 KRIT1 AHDC1 ARCN1 PURA KMT2A CRYGC PAX8 OFD1 GJC2 SNRPB PIK3R1 TCOF1 ADNP CDH1 SOX5 WDR45 CHD2 POLR1A DEAF1 NKX2-1 SCN1B ASXL3 MEF2C FOXE3 TPM2 DYNC1H1 LEMD3 SPECC1L COL11A2 DEPDC5 SETD5 EBF3 TRPV4 FOXG1 KCNT1 LRP5 IHH ASXL1 NR2F2 NR2F1 ZMYND11 HIVEP2 SETBP1 SKI GRIN1 CHD8 LHX4 SETD1A FOXP2 MYT1L EP300 AMER1 TAB2 FLT3LG SMCHD1 USP9X SCN3A PTHLH SOX17 GABRB3 HCN1 WAC KCNB1 CNOT3 TBX20 PIEZO2 NIPBL PITX3 POLD1 KIF11 MMP13 SMARCA2 GJA1 CAMTA1 PPM1D SHH NSD1 THAP1 TP63 SHANK3 TRIO NDUFB11 SOX2 ANKH MATN3 DNMT3A KIDINS220 MYH8 SMARCB1 P4HB FGF9 PPP1CB IKBKG CTNNB1 ADAR SLC2A1 SIX1 MYCN SCN4A AFF3 GJB2 FGFR1 TBX1 MAFB JAG1 GRHL3 MSX1 EDN1 TCF12 EYA1 ZEB2 PTH1R CFC1 ERF ROR2 TGFB2 DSPP ARID2 CRYBB2 FOXP1 PDE10A ACTB CRX RBPJ ACAN HNF1B CRYBB1 TINF2 NOTCH1 ITPR1 CTCF DNM1 CRYAA ARHGAP31 KCNQ2 SON CDKL5 KDM6A KIF1A GATA6 TBX4 SET RERE SLC6A1 FTL CRELD1 SATB2 RASA1 TUBB3 EXT1 PAFAH1B1 TRPS1 TFAP2B PLCB4 PAX6 ZIC2 STAG1 LMX1B TBX3 MAF POLR1D KCNQ3 BICD2 NSDHL HOXA13 BMP4 SLC25A4 ACTG1 STAT1 KMT2D PAX3 BCL11A FOXC1 WDR11 RAI1 COL2A1 ZNF750 TSC2 HECW2 ARID1A WNT4 SCN8A EXT2 HDAC8 TSPAN7 TFAP2A STXBP1 PHF21A MITF GLI2 PTEN TBX18 SMAD3 TGFB1 SNRPE COL4A3 EFTUD2 FGF10 SHANK1 TGIF1

Column: mmc6.xlsx-ST8E-ST8E_Related_to_Figure_4_-_Genes_included_in_the_GWAS_gene-set_and_GWAS_constrained_pLI_0_9_gene-set
Genes (140): PRKD1 HHIP RASA2 UBE2E3 MC4R ZNF608 CLIP1 ETS2 GRID1 SH2B1 APOBR ATP2A1 ILRUN GPRC5B KCNQ1 ADCY9 NFE2L3 NT5C2 USP37 CBLN1 GTF3A BCDIN3D MYL2 PACS1 IFNGR1 FHIT STXBP6 GALNT10 DGKG FOXO3 KLF9 ITGB3 MSRA RABEP2 FPGT-TNNI3K TNNI3K KAT8 CHST8 COL4A4 SEC16B GPR61 PRKCH NRXN3 TAL1 HNF4G OLFM4 ZBTB10 PRKN TMEM18 FTO TOMM40 SULT1A2 HOXB5 RMC1 TNKS PMAIP1 SLC39A8 ELAVL4 CREB1 QPCTL CADM2 ADAM23 ZC3H4 MAP2K5 HMGA1 KCTD15 IQCK ATXN2L KCNK3 ERBB4 LINGO2 ITIH4 POC5 NDUFS3 HIF1AN RPL27A PGPEP1 LMX1B SBK1 KCNMA1 CELF1 NUDT3 FIGN RALYL SCARB2 RPTOR CADM1 TCF7L2 CCDC171 RARB TRA2B IRS1 SEMA4D CDKAL1 GP2 PTBP2 TMEM160 FUBP1 GIPR GNPDA2 RAB27B FANCL PCSK1 TUB ALDH2 MTIF3 EPB41L4B HIP1 ZFP64 AGBL4 NLRC3 MTCH2 ETV5 NEGR1 TLR4 SKOR1 GRP LRP1B MAF HMGCR TRIM66 NCAM2 COL6A5 SMG6 DMXL2 TUFM EHBP1 RABEP1 HSD17B12 ADCY3 ASB4 ZZZ3 TFAP2B GBE1 BDNF LEPR ELP3 HS6ST3 FAIM2 POMC

Column: mmc4.xlsx-ST5A-Unnamed_5
Caption: 1 + 2 combined results did not yield additional significant association results (Tables 2, **S5**)  Table S5. Single-Variant Meta-analysis Results, Related to STAR MethodsA. Single variant meta-analysis from the single-variant stage 1 analyses; B. Single variant meta-analysis from the gene-based stage 1 analyses
Genes (33): SMURF1 DDX42 NOC3L ZNF189 PLEC WWOX FEZF1 CENPO NSUN4 ZBTB11 USP50 ADCY3 CDCA7 DNM1 MACF1 CNOT1 CLIP1 PKD1L3 VEZF1 CCDC146 LAIR2 HCN2 MAN2A1 SLC9B2 MUSK CTNNA2 BLTP1 OR6A2 UGDH PRPH VPS13C MDN1 MAS1

Column: mmc4.xlsx-ST5B-Unnamed_5
Genes (7): NASP ITGB3 NFKBIZ OR6A2 ZNF684 SMURF1 ERC1

Column: mmc3.xlsx-ST2D-Unnamed_1; mmc3.xlsx-ST2D-Unnamed_2
Caption: by a single program (LOF and missense [BROAD] analysis) (Figures 1, S1, and S2; **Tables S2**)  Table S2. Results from the Gene-Based Stage 1 Analysis, Related to Table 1A. very rare (MAF<0.025%) & LOF, with p < 10-4; B. very rare (MAF<0.025%) & STRICT, with p < 10-4; C. rare (MAF<1%) & BROAD, with p < 10-4; D. very rare (MAF<0.025%) & LOF, (MAF<0.025%) & STRICT and rare (MAF<1%) & BROAD in known obesity genes
Genes (43): PHF6 KMT2D LEPR ARL6 CEP290 BDNF PCSK1 SH2B1 SNRPN RAB23 TTC8 TUB ALMS1 LEP LZTFL1 BBS2 BBS4 GNAS MKS1 NTRK2 BBS12 POMC BBIP1 MAGEL2 WDPCP RAI1 VPS13B SNURF MC4R BBS5 BBS10 BBS9 BBS7 MKRN3 TRIM32 SIM1 IFT27 MKKS NDN KDM6A NPAP1 BBS1 SDCCAG8
